Paper: PMC9373016
Source: Rummagene, which extracts columns of genes from supplementary tables. Genes are given as human symbols even where the study used another organism, and not in the table's order.

Column: bloodBLD2022015825-suppl1.pdf-4-CD52; 10.1182-2022015825_bloodbld2022015825-suppl1.pdf-4-CD52
Caption: Click here for additional data file
Genes (15): ANKMY1, CD7, CMBL, GPR155, IFIT3, KIAA1671, KIF1A, PACSIN1, RPS27L, SESN1, SIGLEC10, SULF2, TP53INP1, TRIM22, ZMAT3

Column: bloodBLD2022015825-suppl1.pdf-5-CPM; 10.1182-2022015825_bloodbld2022015825-suppl1.pdf-5-CPM
Caption: Click here for additional data file
Genes (37): APOBEC3H, BBC3, CALD1, CD24, CDH1, CDKN1A, CEACAM1, CHI3L2, DENND2B, DRAM1, EDA2R, FRMD4B, GADD45A, GSN, HAAO, HDLBP, HERC5, HEXD, HMGN2, ING5, KLHL24, LAMB3, MDM2, OTOF, P2RX7, PBXIP1, PDE1B, PLXNB2, PPP1R7, PTPRS, SCN3A, SLC47A1, SYTL2, TBCD, TFPI2, TNFRSF10B, TNFSF11

Column: bloodBLD2022015825-suppl1.pdf-6-Unnamed_0; 10.1182-2022015825_bloodbld2022015825-suppl1.pdf-6-Unnamed_0
Caption: Click here for additional data file
Genes (21): ADA2, C12orf57, CDH3, EGFL6, ELAPOR1, FCMR, GJB2, GLS2, GLYCTK, HLF, LAMP3, MGAT3, MYO5C, NPM2, NSG1, SLC7A8, SPECC1, TCL1A, TNFSF10, TRANK1, ZNF385A

Column: bloodBLD2022015825-suppl1.pdf-32-Antibody; 10.1182-2022015825_bloodbld2022015825-suppl1.pdf-32-Antibody
Caption: Click here for additional data file
Genes (7): CD14, CD19, CD2, CD4, CD8A, NCAM1, PTPRC
